Source: Rummagene, which extracts columns of genes from supplementary tables. Genes are given as human symbols even where the study used another organism, and not in the table's order.

Genes (2393): ARHGAP5 BLTP2 LGALS9 LARP4 YIPF2 CSK RPA1 PRPF38A FAU MRPL20 TC2N TMTC3 INPP5F FAM3A SUN1 FUBP3 HAUS6 YIPF3 GOT2 IGF2R CAPG VPS26B BSG ERMP1 TBX19 RNPEP FLT1 SACK1H TBCE VPS35 NAA15 CARD6 FOXO3 EHBP1 MTMR4 SURF4 NHERF1 ITGB4 ARHGDIA ATAD1 MACF1 DDX24 STC1 SIK2 WASHC2C LASP1 AFAP1L2 NHS RIOX1 STRIP1 MTIF2 FNIP1 GBP6 GRIPAP1 TBC1D5 CNN3 YWHAE ZFYVE1 MINK1 DCTN2 LUC7L PTBP1 EMC2 ACACB ANXA7 CYB5R3 CSNK1G1 AGFG2 HP1BP3 TMCC3 FYCO1 CAP1 STXBP2 TCEAL4 CTDSP2 USP47 ADIRF UBA7 ZFP91 STAM SEPTIN10 RPS29 SUCLA2 ALDH6A1 ERC1 INTS2 MYOF AK2 NOM1 ADAM10 HK1 SCAMP2 RUVBL1 DDX19A SMC4 CACYBP EEF1G CKAP5 MSN TMED3 RIN2 PSMC2 MPZL1 TANK STOML1 UBXN4 SMAD3 ARF4 POLR2A S100A11 TPCN2 LMNA KRT80 OAT HSPH1 PCLO SYAP1 GPX8 BRCA2 ORMDL1 SSR4 PLD1 PEX14 GK5 MYO9B TAF3 ZFR CEP350 TWF2 ATG3 MARK3 PRKAA1 PKN1 SACK1D ATP11C PLEKHA3 SEC16A FAM107B SWAP70 TRPA1 MTA2 WDR20 BICD2 PHB1 ABRAXAS2 RALA DDX17 EIF3F RTCB FAM168A GPR153 AFTPH YTHDF2 RAB13 SHROOM2 MRPL37 RPS5 CTDSPL2 OSMR ARFIP2 RPAP3 RPL30 IGF2BP1 IPO7 GCN1 RAB18 STAMBPL1 DCBLD2 PFDN1 CA2 ARL6IP6 SPTLC1 MED15 DHX36 POMP EEF1A1 RPL7 RBBP6 NHSL1 VAMP7 HIP1 ABI1 SLC38A1 MRPS11 CDK6 ITPR2 CLCN7 MAST3 TAF15 SEPTIN9 SLC27A4 RBM17 AKAP12 MDH2 PPP6R2 IGF2BP3 MNDA HOOK3 UBE2D3 NPM1 TIMP3 CAVIN1 YWHAH RERE RPL22 CD2AP NBAS EPRS1 RSRC2 SNX1 SSRP1 ERLIN2 HSP90B1 NUP58 RAB7A MACROH2A1 SMARCA5 TJP2 ABCB1 DGKE RELCH ARL15 SLC39A4 OGT DDX39A DEPDC7 TOMM40 PIKFYVE VBP1 NSDHL MRTFA RPL32 TRAFD1 RPL12 SPTLC2 SQLE EML4 AKAP1 HM13 PHLDB2 HGS LRSAM1 FLVCR1 WWTR1 MFSD1 SLC5A6 FAM219A PDAP1 STT3A APOOL COX4I1 TANC2 ESYT3 EIF4B ITCH PDS5A PGAM1 CDCA3 SERBP1 SCAMP4 STX6 NEDD4L SYNE1 JUP GGT6 SGPP1 DEK TWF1 PRKCI CTNND1 CMPK1 HIGD1A TPI1 TNK1 SNX3 SMARCA4 STOML2 DDX10 NF2 MYO1E NUSAP1 AIFM1 LNPK ELP4 TUBG1 GTSE1 RHOC DOK1 CPD RUVBL2 PPP1R18 NEK1 SLC26A6 GNL3 DRG1 RHBDD3 TM9SF1 SRSF2 SCAMP3 STRN SFPQ STXBP5 ENSA DSP SLC30A6 RAF1 ETFA TMEM33 DHX29 ARPC2 MEAK7 RAB5A PLS3 GALNT2 FYTTD1 RPL23 MKS1 PGRMC1 LPCAT3 LRRC8A GPR107 SBNO1 KDSR CFAP298 TUBA4A HNRNPR NASP IGSF8 SLCO4A1 MEGF8 NAP1L4 MAP7 GEN1 EIF2B1 KIF5B NAA10 AAK1 PATL1 MYO5B CDV3 PTPN11 AKAP13 CEP152 SPG21 WWC1 PRRC2A WNK3 PPIL4 RAB8A LRP6 PSMA1 FHL2 KIF11 LMBRD2 RAB1B SEPTIN2 DGAT1 SYNPO EHD4 AFDN ATP13A1 PLEK2 G6PC3 MCM4 CTSZ IST1 MAP4K4 CAPZA1 PSMD3 VAPA PSMA3 RPL31 NDUFA10 BRIX1 ACADVL SRSF5 EFHD2 CNDP2 HADHA BCAS1 CPNE3 NDFIP2 TTC27 VAMP4 MET MTMR6 MFSD8 ARHGAP21 UTP18 ATAD2 EPG5 CYLD SLC9A6 TPM4 ANXA11 NAMPT RAB3GAP1 SLC67A1 NACA SYNRG USP15 VPS8 DDX52 NDUFA9 GNE SLC2A13 EPHB2 ATP6V1B2 VPS37A PSMA2 EEF2K AMDHD1 PES1 RPS28 PREB EPS8L2 EMG1 WDR70 ATP9B PPL ALDH1L1 PLEKHA8 APPL2 ITFG1 MRPL3 LAMTOR1 HOOK2 EMC1 USP42 RTN4 RPS10 SLC12A4 BACH1 STRAP GPRC5A ARHGEF1 RASAL1 RPS24 HUWE1 PFAS MED19 NFS1 RIOK1 TMED2 CCT6A TDRP PDIA6 RPS27 NOTCH2 COX5A ACTBL2 ATP2C1 GPSM2 STAMBP TMUB1 MAPKAP1 MAMLD1 RBMX SDCBP EEF1B2 CMTM6 RFT1 PRR11 BCAP29 APMAP PTRH2 ADNP ARCN1 ITGB1 SLC30A1 CEP192 JPH1 NEDD1 RRBP1 DPY19L1 RAB6A SPRED2 KMT2A PIGW CLDN3 CEP55 OSGEP VMP1 HDAC2 MCM3 ESYT2 WDR75 DHRS7 CDIPT DOCK7 CERT1 REPS1 CAPN1 CASP8 STIM1 HYOU1 EIF3C LARP1 ARHGEF2 SUCLG2 ARF3 SLC12A6 DGKA MTR PPP6R3 EIF3J GDI2 PCNX3 TRIP4 EPB41L1 B3GAT3 ZW10 RETREG1 RPL13A PITRM1 GPAT3 PPFIA1 RNFT1 YBX3 SNRNP27 DBN1 ACADM DNM2 CORO1C TACC1 DDX6 RAB2A HELLS SRPRB RPS26 PSMD4 NSF ALDH5A1 SEC22B PLA2G4A PLCB3 RAD51 FAM219B JAGN1 EIF2B4 MYO6 RPL10 PSMC5 SRRM2 NCK1 PRKCA MDC1 AP1M2 MGA RNF214 USP4 RPL29 SCYL2 RPL10A ZC3H14 ICAM1 ANKRD13A CHERP LIMA1 NUCLEOLIN DHRS13 FARSB ITGA2 DDX39B ALG12 SYMPK VDAC2 GPAT4 GOPC SUGT1 HACD3 RSL1D1 PIGK PLEKHN1 SLC25A13 OSBPL11 CDK14 NONO RAPGEF6 WDR59 ACBD5 OPTN PDZD8 JAG1 ARF6 CLIP1 GPSM1 LAMC2 CAMK2D STK10 ACSF2 PC OAS1 NARS1 SPECC1 OSBPL10 TAGLN2 OSTC CCDC88C CFDP1 MBNL2 BAZ1B PSEN1 VCP MNMIP1 RPS21 LUC7L2 APBB2 UTP3 APPL1 RPL13 ITGA6 WNK2 PIGT SF1 GOLGA5 KPNB1 SH3BP4 CLUH PRRC1 PHACTR4 EIF5B ANXA4 KRT3 RAB23 SRPK1 SLC35A2 TTLL8 WWOX PRAG1 SLC7A6 PLEKHO2 RPN2 ZNF135 TAOK2 INCENP PRPF40A TNPO1 ABCF2 OSBP SNRPD2 DDX50 NOL10 AP2M1 SLC7A6OS SUCO LAP3 ALDH3B1 CPSF7 CCT7 TES MAGED2 HSD17B12 ABCC4 SYNM RETREG3 CHMP2B UNC45A PRPS2 SLC12A7 DSC1 LAD1 LYN MKI67 NDUFB8 KLC1 RRP8 SPCS3 DSG2 SAFB SLC4A2 HOOK1 PA2G4 NDUFS1 CDS2 ANKLE2 CIP2A CAMSAP1 ADRM1 RRS1 PSMB6 TBC1D10B STOM PPP2R2A ANKRD52 CLPTM1 DHX15 OSBPL9 CAMLG SLC12A9 AP1M1 ZC3H7A ZNF148 MID1IP1 SMG7 EIF3A ETF1 PCDH1 TM9SF4 IGSF5 AMPD2 RPLP0 PLIN3 BUD13 SPTAN1 NDOR1 CDK4 RPS27A MCM7 VMA12 SART3 SPPL2B ECE1 EEF2 GAPDH ENDOD1 EPHA1 ELAVL1 ARL6IP5 JUNB STEAP3 MICAL2 KRT14 SCRIB AKAP9 NUP98 TRPM4 CEP170 NUP107 GFM1 VDAC3 MLF2 SERINC1 SUCLG1 HACL2 ACOT7 EXOSC10 PALM EMC4 DNAJC11 SFXN3 STAT3 PICALM STXBP1 OGA ARHGEF40 SIKE1 NDUFB11 ANKRD13D LDLR ZFYVE9 DNM1L PIGS UNK ACSL4 ANK3 PHLPP2 SEC23A ACAT2 ZC3HAV1 TOMM22 TMEM131 SYNCRIP IQGAP1 GFPT1 JPT2 NUP155 KLHL9 ARHGAP26 SQOR CCDC71 ZWINT SSH1 ATL2 LYSMD4 SRPRA CDK18 HBS1L SPCS2 ADAM9 GPHRA COPE SYVN1 SHROOM3 PCBP2 CYFIP1 TP53BP2 MCM6 EPB41L2 ZDHHC7 SHARPIN RHEB SOAT1 AGPAT4 RPS6 RAB11FIP1 TBC1D23 BCAP31 TSC22D1 SPAG5 DARS1 MYO5A TM9SF3 ADGRG6 CFL1 CTBP2 SNAP47 RACK1 ACOT9 MOB1B EPB41 EML2 ABCF1 SETDB1 PRPF8 BMP2K RPLP2 GAK SLC1A4 CISD2 CYP4F22 RPL17-C18orf32 POMGNT1 RPL27A ERBB2 HSPA8 PPP1CB COL17A1 CSNK1E ENO1 GNB1 DSC2 ANO8 SERPINE1 SNX27 RPL15 MKLN1 VRK2 ATF6B NME2 KHDRBS1 EPCAM AGRN ANKFY1 MAP2K2 SAE1 CALCOCO2 PWP2 ATP6V1A PCNX1 SLC5A3 PTGFRN GOLGA4 FH NUFIP2 ATXN2 YWHAG HMOX2 PON2 ATP5F1B ZYX ALMS1 DICER1 COL12A1 IFT172 FLNB TUT7 ILF3 RAP1A VKORC1L1 FAR1 SLC35E1 NFAT5 OSBPL8 AKAP11 RRP12 PEX1 AHCTF1 CYP51A1 SDHA P4HB LAMA3 PIGN PPIL2 APC CCDC6 FRMD4B RUFY1 PRICKLE2 BCAS3 TMPO CRYAB NIPAL2 SNX11 ACD PTPRJ NECAP2 C1GALT1 PSME3 HNRNPC LRIG3 HNRNPA0 PPP1R9A ICA1 SOWAHC GNL2 SLC25A3 PFKP TPX2 BSDC1 YES1 ARHGEF5 SEC14L2 SRSF10 NSFL1C PSMD12 ANXA3 TRAPPC12 PIGG VPS13C KIF13B BCKDK GPAA1 MLEC LDHB EMD KIAA1217 MMP13 TACC3 CC2D1A EDC3 BMS1 SPTBN1 KCNN4 PRPF3 PRRC2C TM9SF2 FKBP4 IRS2 NOP58 YIF1B SCD TARBP2 RPL14 NEDD8 SMG9 TPD52L2 CLASP2 PSMD2 CDC37L1 GPATCH1 PCCA TMED9 YIPF5 RAB11FIP5 JAG2 TOR1AIP1 RPS17 PABPC1 VPS52 ANO10 SRP68 MAP2K3 STAU1 LCLAT1 STAU2 SVIL CHMP7 ALYREF EPHA2 KHSRP CAND1 PFKL DGKZ RPS18 UTRN PSMA6 VCF1 GAPVD1 MISP RPL19 H1-4 HADH FARSA STXBP3 RABGEF1 DIAPH1 CDC42 BLTP1 EPS8L1 GIGYF2 RPS12 RPL6 SPNS1 NOB1 SEC11A SEMA7A KIRREL1 ZCCHC17 DERL1 RPL4 IMMT SH3PXD2A DCAF13 NDUFB4 AP3D1 MARVELD2 SH3PXD2B PHIP WDR7 MACO1 ANKHD1 FZD6 TSR1 ASNS ACTN1 SLC35C1 ZNF281 TMEM132A THRAP3 ASPSCR1 FNBP1L USP39 NUP133 GSK3B FAM120A SEC24C PLEKHH2 SNCG UPK1B WDFY1 NAA50 NIBAN2 HSPD1 RPS3 PDCD6IP ATP8B1 BCLAF1 CCN1 H3C6 PURA NFATC2 SFN ARHGEF28 SPART ATP6AP2 TOP1 GRAMD2B TNFAIP3 LDHA PRDX2 RBP3 SENP3 ATP5F1C SRSF7 RNF170 RPS15 EIF3H RPL35 DGKD SRSF1 FBL PLEKHA5 MAGI1 TRIP12 H2AC14 CCT2 SCFD2 MAP4 RHBDF1 EZR SLC19A1 FAM114A2 WDR44 CYB5A ATP1A1 PARD3 FGA ZDHHC13 B3GNT2 FN1 PIGO LMNB2 DHRS7B MAP4K5 TNRC6A TMSB10 IL17RD SDC4 SACK1F LBHD1 SH3KBP1 MRPS34 CCDC124 SLC35F2 CEP85 HCFC1 RTF2 TBC1D15 ERBIN SRSF4 PCDHGB5 SLC30A7 HNRNPA2B1 PCDHGC3 LRRFIP1 U2AF1 FDPS UBAP2 STUB1 KIAA1755 CDC42EP1 PPME1 AGO2 ADAM17 RPL28 ZNF22 SLC30A5 IGSF3 KIAA1191 MGAT1 GOLGB1 USP5 TSC1 PUM2 AZI2 NAP1L1 EIF4G3 ABR EIF3G HSPG2 LARS1 PCDHB6 VIM NUDT5 ADGRG1 ABCD3 ZDHHC20 GGA2 SLC20A1 RAB14 STRN4 ARHGEF17 NOP14 PPIP5K2 IL6ST RPS25 NIFK SPRED1 RARS1 EPS15L1 PABPN1 ROCK2 PSMD14 ARHGEF18 ENTPD3 ABHD13 TRPV4 ESYT1 CCAR2 KLHDC7A ATIC IDH3B ALG5 PYCR1 ATP13A3 ATP11B ABLIM1 MRTFB ITGB5 HNRNPD DDX27 BRD9 LUC7L3 VAMP3 SORBS2 ABCC1 ATG2B TUFM SYNJ2 TMOD2 GAB1 SPECC1L CDKAL1 CCT3 CRYBG3 PDXDC1 ANKRD27 SLC6A6 G3BP1 BAIAP2L1 PDE12 CARS1 TCF12 CRIM1 ELOVL5 LGALS3 ANXA5 KARS1 NUP214 PIEZO1 ZBTB7A PTCD3 ILF2 MTMR3 CD79A ISG15 CTTNBP2NL ATP11A PLPP6 LATS1 SDAD1 MAK16 POR UTP14A PNPT1 SCAF1 RAB5B CAPZB INPP5B DEPDC1B CEPT1 DERL2 SPAG9 HSPA5 WWC2 MED22 NFRKB GOLGA2 CAV1 NAV1 RPF1 PSMC6 GFUS RBM14 NCAPH LNPEP ERCC6L NEMP1 SPPL2A HNRNPUL2 CXADR ITPRID2 USP24 PKP2 SREK1 JAK1 QARS1 TJAP1 MAP2 PRMT7 SPICE1 COLGALT1 RPL11 CSE1L CPLX1 EFNB2 HDLBP U2SURP PMPCB HS2ST1 TNRC6B TMEM41B TRAF7 SUN2 TMCC1 ARHGAP1 AIMP2 NCKAP1 CERS2 TRIP6 RAPGEF2 GRAMD1A WNK1 HIVEP2 ARPC4 SYNE2 EIF4ENIF1 TMED7 RP9 MSH6 DBNL SARAF HNRNPA1 CASC3 DKC1 BLOC1S5 CCNB1 ABCB6 TAGLN RAB21 LSM12 PARP1 ASPM MRPS2 CDC42EP3 DYNC1LI2 TTF2 ATP2C2 GARS1 PNN MTDH PALM2AKAP2 KIF5C PAK2 HSPB1 VTI1A NIPA2 SPRY2 CCDC102A AP3B1 EIF4G2 PPP1R15B SLC1A5 EIF2A SHROOM4 SLC25A1 USP10 FLNA MRM3 JMY ZNF800 MFSD6 MARCKSL1 GCC2 SLC7A1 DNAJB6 CALR ITM2C GDI1 PSMC3 DPYSL3 NUMB ATG2A DDX18 NUDCD2 CNBP RANBP1 DOCK5 EIF4G1 SAMM50 FXR1 DDOST PXN RBM28 MCM5 EIF4E MYL6 ACTN4 IGBP1 RPL9 TTK EHBP1L1 SEMA4C SNX14 NAT10 KANK1 RHOA PRP4K MBOAT7 EEF1D LRPPRC PKM WDR46 HGSNAT COBLL1 TBCC ANKIB1 TMCO1 DAO EIF3L SIRPA SPINT2 RPL34 HSPA4 TMT1A GPR108 PGK1 MATR3 ELOVL4 STK3 NDUFA13 ATP5PO STX10 RBBP4 FTSJ3 HNRNPUL1 SLK SMC1A IFRD1 ARHGAP31 PCID2 TARS1 ATP7A SLC26A2 PRPF19 CDC42BPG MEPCE NBN CCP110 TGS1 DNTTIP2 KANK2 RICTOR STX7 SUPT16H CSTF2 ALS2CL EIF3E SNAP29 PDHX RPL5 XPR1 RAB29 INPPL1 CTTN GSPT1 KIAA2013 PTPN13 DDX54 FLOT1 TBC1D10A YARS2 TJP3 EPPK1 JCAD NAV2 BLVRA RRP1 PYM1 CORO7 FURIN RAN RAP2B FASN ARHGEF12 ECT2 ACTR1B LEMD3 SMAP1 STIL DDX20 ARPC3 CCDC22 CAPRIN1 RDX CHEK1 VPS45 LSR AHCYL1 ACAT1 DOCK9 SPATA2 PEBP1 SPC25 MASTL CDK1 CEP164 ITGA1 SCFD1 TSPAN9 AGFG1 LONP1 SNX2 SMC2 ARHGAP39 FHIP1A DHCR24 ACLY COPZ1 BAK1 NOP2 PLIN2 FAM133B FKBP11 ABCE1 RBM44 CLCN6 OTUD7B APOBR SLC6A8 PIK3C2A HMGB1 TUBB VAMP5 RPS3A PPP1R12A PCCB BCAR3 RPL18 YTHDF1 COPG1 ACSS1 RTN3 HNRNPM VDAC1 RC3H1 PI4KB YIPF6 IDH2 MRPS5 DNAJA1 WWP2 TRIM25 MTCH2 KCNH7 EIF2B3 C2CD2L NKRF ACTR3 LPGAT1 DDX3X CHORDC1 DNAJC13 DNAJC16 RAC1 DIS3 SIPA1L1 TAP1 PLEKHA6 NNT CD44 ANKRD17 LIMD1 FUS STAT5A RAB3GAP2 ZC3H15 SNRNP200 ILK EBNA1BP2 UBA2 MICAL3 GOSR1 HSD17B10 TMF1 RPL27 OTUD4 PRMT1 USP36 C2CD2 TRPM7 PITHD1 SCAMP1 LGR4 GNG14 VAPB PCK2 TAB2 ATP2A2 PPP1R2 JTB HNRNPH1 BET1L PLXNB2 RHBDD2 SRP54 ATP6V0A1 DDX5 RBBP7 LUZP1 TMEM168 DENND6A SYTL4 GNB2 DDX42 SASS6 UACA NKAP ATP6V0A2 UBAC2 RAB3D EGFR CAPN14 ATL3 LOX MLXIP TOP2A NSA2 KDF1 SPRY1 PTK7 MTHFD1L RIPK2 CNP CLIC4 SSR1 CCT4 NDUFB7 PLAU PACS1 RANGAP1 ITGA3 PGD TMEM126B USO1 SREK1IP1 VARS1 BYSL SLC25A12 NCOR1 POLR1C KRT76 ARFRP1 KRT1 NPC1L1 UBAP1 PTTG1 PTPN23 KLHL5 TAB1 ST13 CCDC186 KIF1C ARFGAP2 ARAP1 VANGL1 ARF5 ARHGAP29 KTN1 ISG20L2 GOLGA3 CCNB2 NPNT UBXN6 SEC62 MICAL1 ITGAV ITPR3 MTHFD1 VASP NQO1 YBX1 PCYT1A MARK2 GLIS1 MCU CENPE CMAS COASY XPO1 CSNK1A1 NOLC1 SLC9A7 SUB1 MYO1C PDLIM5 EPN2 CRIP2 SSH3 BCAM EIF2S2 TMED1 ESRP1 NDRG3 YIF1A HSD17B4 ZNF217 NUDC BET1 VAT1 PDIA4 CD47 ANKRD28 STRN3 EIF3I FAM193A ABCC5 TUBB6 PDE4DIP PAFAH1B1 ARGLU1 FBRS MPHOSPH10 TUBB2A MAT2A VAMP8 RAB1A N4BP1 RPS13 PRPF6 SLC2A1 EIF2S1 AHSA1 PSMC1 THOC2 CKAP4 TINAGL1 TOM1 ANLN DIAPH2 SLC39A14 YIPF4 PLK1 TBK1 TLN1 ITGB3 EDC4 CD151 FLRT2 METAP2 ARL6IP4 SEMA3C CTSD NUP153 CLPTM1L TRIP11 SEC61B NDUFC2 COL1A2 PI4K2B ATP6AP1 TGOLN2 PGRMC2 UQCRH RPL26 SF3A2 ALDH18A1 HS1BP3 TMEM43 OCRL MIOS NSUN2 MCCC2 SLC35A1 PTDSS1 LBR PEAK1 TMEM115 HECTD1 TRIO MYO1D RDH11 TTC1 COPB1 PLEKHA1 RIPOR1 RPS8 PIGX MAVS FRYL WASL IK NUB1 SLC38A9 ELL ANXA1 SKA3 ZFYVE16 FAM177A1 MRPS31 RBSN ERRFI1 ACTG1 SRM G6PD WIPI2 UBAP2L SRRT UQCRC1 LAMB3 MAST4 DBT MAGT1 SF3B3 YTHDF3 RALY AGAP3 CAPN5 LSG1 CARMIL1 NUP93 SLC25A5 OSBPL5 GTPBP4 SMTN PCNT SACK1B DDX21 PTPN2 GPRC5C GCC1 EMC7 YAP1 CFL2 PLEKHG3 TNS3 SCYL1 COBL PRKD2 MAPT XRN1 EIF3B TFPT TMEM87B PPIG RPN1 RC3H2 CHMP6 KHNYN GPRC5B ACTB PRICKLE1 PLPP3 DLGAP5 KIAA0319L PPID CCT5 PTGS2 CUX1 TMEM209 KNL1 CDC50A TMEM201 ACIN1 GRK2 CANX PORCN FAM135A HADHB GLB1 DCK PTMA SBDS SLC4A7 CKAP2 USP43 SGMS1 PLEC LMO7 OCLN DST NDUFS7 CLDN7 H1-5 EVI5 NUP205 LMAN2 PPAT SACM1L SH3GL1 SMPD4 VPS13D UFD1 COPA ITGB6 SND1 LRP8 MYH14 RPS4X SIPA1L3 BUB3 SLC9A8 SEMA5A DCP1A VILL GLS FILIP1L TPM3 SERPINB6 LARP7 HMMR SNAP23 LTBP1 SLC38A5 ZDHHC5 SNUPN TPT1 H2BC13 GPR180 BRCA1 AHNAK ARPC1B WDR36 SF3A3 ABHD12 SLC35B2 DNAJC1 HNRNPL NEDD4 TJP1 DSG1 TARS2 GPD2 HSPA9 HSPA2 MAP4K3 RNF121 H2AC7 HNRNPDL HEATR1 SERINC3 TBL2 VCPIP1 APEX1 EMC10 NFKB2 SUPT5H LMAN1 AMFR PDLIM1 IARS1 SELENOI FAM234A ATP1B1 ATP9A ASCC3 FGD6 DENND4C NOP56 TVP23B SLAIN2 RPL24 EHD1 PUF60 H4C11 SLC33A1 GGA1 EFR3A SGSM3 PIGQ TANC1 VCL KIAA0930 ECHS1 EXOC4 DNA2 USP33 STMN1 SLC12A2 UBA1 ATP2B4 HGD CHD4 H1-0 DPYSL2 F3 DVL2 STIM2 MDH1 ARHGEF16 TCIRG1 ATP6V0D1 TMED5 HNRNPU TAP2 NBEAL1 CSDE1 XAB2 PODXL TBC1D12 EPS15 RPL21 SLIRP STX5 POLR1A PRDX1 CLU GCAT PKN2 TRA2B MICALL2 PPP1R13L ZDHHC3 CLIC1 EIF4H DYNC1I2 PLEKHG1 CLTC PRUNE1 STX4 NOC3L UBXN2B RPL8 COG1 KRT18 SMAP2 OSBPL3 SSR3 FAAH ARFGAP3 SUMO2 RBM39 IGF2BP2 HPS5 RHPN2 XRN2 FRMD3 AP1AR OGDH CGN LAS1L PSIP1 MUC1 ATXN2L SLC16A1 ARHGAP12 SLC39A6 TRAP1 RPL18A MRPL2 CTNNB1 RPSA COTL1 ACAD9 LRRC59 ACVR1B NMT1 PTPN12 SPRY4 IPO9 ITPK1 IGF1R OAS2 ANAPC1 ACSL3 OXA1L OBI1 TRAM1 AUP1 DDX47 MAP7D3 MYH10 ERLIN1 TPR OSBPL7 BMPR2 PAICS ERGIC1 RPS20 GOLM1 RANBP2 DENND4B HMGA2 PLXNA1 GPATCH4 CLINT1 TENM4 PTDSS2 DYNC1LI1 SSH2 BLOC1S2 MARS1 SQSTM1 CHMP4B REEP4 VPS26A ARFGEF1 PPFIBP1 SHC1 CCDC50 HNRNPH2 BLTP3A NECTIN2 DAG1 EIF4A3 NSD2 TKT KPNA2 UQCRQ MYH9 CUL4B MAP7D1 CNOT12 DHFR CLCC1 RBM12 CAMSAP2 RSAD2 FAT1 SLMAP CENPF EIF5A PABPC4 TMEM9 COG3 FAF2 RCN3 YTHDC2 EFNB1 HSDL2 HSP90AA1 HNRNPK HNRNPAB RPL7A MPP1 RIPK1 FERMT2 CALM1 MCM2 DHRS2 HNRNPF PKP4 SNX9 SRRM1 MAP3K11 SLC75A1 DNMT1 MCCC1 IARS2 PUM1 ATF6 NPC1 PDS5B ZFYVE19 IBTK CPXM2 CDC20 YWHAQ KIAA1671 SEC24B ACO2 ANO6 USP14 BFAR ANXA8L1 UQCRC2 FARP1 CAV2 SNW1 FLII TECR DDX46 MED23 SEC61A1 MTCL1 CNOT8 EPB41L5 TTLL12 PEX5 TMEM165 AP3S1 TFRC MIA3 CDC123 MT-CO2 NXF1 VPS26C CPAP CLN6 VEZT SNRPB USP32 POLDIP3 STT3B ENTPD4 PDHA1 COX5B STK4 PKMYT1 CEP43 PHB2 TMEM214 CORO1B STARD13 BIRC6 MYO18A CAD YWHAB PYCR2 SRSF11 NEK9 KIF23 HEATR5B FABP5 PHLDB1 HSP90AB1 RBM25 KRAS RBM47 CSRP1 RABGAP1L PATJ RAB11A BUB1B PDIA3 ABCF3 STK24 LPP CCT8 NOP53 BPNT1 ARAP3 RIPK3 TCP1 BCAR1 RRM2 RHBDF2 RPL3 KRTCAP3 LRP5 TMEM106B EIF3M RPL37 TMEM128 TMX1 DYRK1B MTMR10 MSH2 CHTOP AP2A1 DYNLL1 RAB10 ANXA2 IGFBP7 CAST CPT1A TMEM63B DHCR7 SFXN1 DOCK2 SNRNP70 NUMA1 RAI14 YTHDC1 CDC42BPB NDRG1 SEC23IP STX16 TMEM67 CEBPZ TUBB4B KIF15 TEX2 WNT7A ATP5F1A WDR1 PKP3 PRRC2B PCNA MACC1 CHCHD3 RPS23 EIF3D SLC35F5 SLC35B1 MADD ARFGAP1 PHF5A FNDC3B DHX9 KIF1B IDH3G UGDH UPF1 DEGS1 SCEL DOCK6 TIMM44 LMNB1 TARDBP SYNJ1 RRAS2 JPT1 SLC38A10 CDC37 TNS4 C1GALT1C1 TAPBP TMX2 SF3B2 ARHGAP35 TMEM259 VASN CRCP KIF2C GGA3 SHCBP1 SLC25A11 PIGU EIF2AK3 CEMIP2 GORAB BORCS6 PPP1CA WARS1 SLTM RCC1 RCC2 PCNP STX8 SHTN1 SF3B1 GNAI3 INTS7 NLRX1 NOC2L RPL35A RABGAP1 SEPTIN7 DCTN1 SLC38A2 PEX11B ZFP36L2 RBM15 EIF2S3 CTNNA1 ADD1 FKBP15 NAV3 STX11 DIAPH3 BUB1 RPS15A KIF20A PTPN1 ALDH4A1 TMEM120A RELL1 MVP CRYBG1 MRE11 CBX3 TMED4 WFS1 LLGL1 DYNC1H1 SNX6 ARFIP1 TMEM87A CS STAT1 EFCAB8 SREBF2 COPB2 UHRF1 RAB5C CAT PRPF4 CUEDC1 RPL7L1 ATP1B3 PRKD3 GINS4 NFKB1 FOSL1 DAD1 MYBBP1A CYP1B1 SLC9A1 SH3GLB2 CYBRD1 IFNGR1 ADAR DNMT3A ACTR2 ZFYVE27 BLTP3B ETFB PPP6R1 AURKA AVL9 YWHAZ UTP20 RPS7 WDR45 EIF2AK2 ZMPSTE24 RRP1B PPAN TACC2 ATP10D TNS1 RPS11 LLPH PNP ATP6V1H CDH1 SGPL1 RUSF1 ATP8A1 HIP1R DRG2 SHMT2 UBR4 BRIP1 HMGCR NUP35 MOSPD2 TK1 UBE2O PSMC4 EMC6 LRBA PTPN14 SEC23B ACACA LLGL2 CAPZA2 SERPINH1 ALDOA KIDINS220 EHHADH
Column: JCB_202307051_TableS1.xlsx-Sheet1-Gene_name
Caption: PODXL (Gp135) and MUC1, all of which are regulators or determinants of epithelial polarity (**Table S1**)  contains data used to analyze the proximity biotinylation experiment  Click here for additional data file

Paper: PMC10664280 (part 2 of 2)
